Source: Rummagene, which extracts columns of genes from supplementary tables. Genes are given as human symbols even where the study used another organism, and not in the table's order.

Genes (20): ETS1 IL2RG ITGA5 SEMA7A SLAMF1 RBPJ IKZF1 CHURC1 IRF7 CD74 BASP1 ICOS SATB1 IRF8 CD247 BHLHA15 CTLA4 LAIR1 VDR CD3G
Column: mmc4.xlsx-IPA_type_heatmap_expression-Unnamed_6

Genes (20): BASP1 CCL20 LMNA LIF APOD APOA2 TTR SATB1 ETS1 BHLHA15 LGALS3 MYOF CHURC1 LTA IRF8 IL16 CPD IRF7 ACTBL2 IL32
Column: mmc4.xlsx-IPA_location_heatmap_expression-Unnamed_6

Genes (146): FYN CD247 DYNLRB1 HMGCS1 VDR TRAT1 IRF7 PREX1 PLSCR1 DTX3L CTNNA1 VCL ATM PCLAF NT5C3A VPS37B TGFBR2 IL2RG CTLA4 SYP OAS3 TMSB10 CD274 ETS1 CD74 LTA FDFT1 EIF2AK2 PARP14 MSMO1 ISG15 CENPE IL16 ATF3 COQ8A INPP4B ACSL4 FURIN CDK6 CYP51A1 IFIT1 SQLE CD3G NFKBIB ANLN HUWE1 IFIH1 CD109 BCL2L1 NAMPT FADS2 LMNA NEDD1 DSG1 USP18 CTSS RUNX1 TNF FASN CEP250 DGKZ RIGI FOSL2 CASP10 IDI1 OAS1 HERC5 ENO2 STING1 ISG20 IFIT2 ACSL3 SMAD3 CNTRL COQ5 CASP1 STAT2 SLAMF1 JAK1 PARP9 CAPN2 LIF UEVLD TIMP1 IL2 VIM SIRT1 BASP1 IRF8 IFI44L ACSS1 NSD2 CD9 PDCD1 IFIT5 FOXO1 UBE2L6 LDLR UBE2F HSD17B7 STAT4 ITGA5 JUNB CYTH1 CASP3 OASL DDX60 CYTIP DHCR24 TGFB1 ANXA1 CMPK2 GNG8 NSDHL FNBP1L FAS PTEN MX1 MARCKS IKZF1 ARFGAP3 APBB1IP ICAM1 DHCR7 ACSL1 RBPJ INPP4A CHMP5 S100A6 ACAT2 REL GPD1L APOA2 OAS2 S100A10 CCR4 PTGFRN IFIT3 SCD TYMP CCL20 SLC27A2 TIAM1 GZMB IFI44 RNF138
Column: mmc5.xlsx-Nodes_of_the_PPI_network_4A-Unnamed_4
Caption: the interacting proteins, we identified clusters based on the interactions in the resulting network (**Table S4**)  Table S4: The Nodes, Edges, Clusters, and Enrichment Information of the Protein-Protein Interaction Networks, Related to Figure4

Genes (91): ISG15 PTEN ETS1 ATF3 ATM CD247 DYNLRB1 FYN TRAT1 CAPN2 TGFB1 VCL OASL LDLR CTSS GZMB STING1 IFI44L DDX60 TNF IFIT2 UBE2L6 RUNX1 OAS1 IL2 SMAD3 CASP1 IFI44 FOXO1 VDR UBE2F APBB1IP CASP3 PLSCR1 CDK6 CTNNA1 IRF8 SIRT1 NAMPT IFIT1 IFIT3 TIMP1 INPP4B CTLA4 FAS TGFBR2 BCL2L1 CASP10 RBPJ LMNA STAT4 FNBP1L CD274 PARP9 EIF2AK2 TIAM1 CD74 RNF138 DSG1 JUNB NSD2 SLAMF1 IL2RG INPP4A REL HUWE1 MX1 FOSL2 USP18 LIF IFIH1 APOA2 PDCD1 DTX3L ISG20 IKZF1 NFKBIB OAS2 PARP14 FURIN IRF7 CD3G LTA STAT2 IFIT5 IL16 ICAM1 RIGI JAK1 HERC5 OAS3
Column: mmc5.xlsx-Nodes_of_the_PPI_network_4B-Unnamed_5

Genes (913): GP9 SYNE2 ALDH9A1 KLC4 UBE2H HCLS1 GSTM4 VPS18 SLITRK3 COX6A1 APOBEC3C IMPA1 EHBP1L1 GSDMD SLC4A2 ASAH1 PRUNE1 GIMAP8 NHERF1 NUB1 H1-2 ADD3 PRKCB LRRCC1 LAT SAMHD1 AZU1 CRKL TXNIP CAMK1D BLOC1S3 SKAP1 HNRNPH2 EPX CAPN7 RAB4B ACSS1 KRAS ADA2 CHMP1B HMGB3 NAPRT AKAP8L ATP2A3 MECP2 SP100 CA2 IFITM2 RIGI ARHGAP9 CTSC LZTFL1 CTSB NCKAP1L RASSF2 TLE5 PGGHG GTF2A1 RASA2 ILK S100A4 MGMT PPP3CB NBR1 SYNE1 PRPSAP2 CD3E TUBB4A ARL2BP PKP1 DOK2 MARCKSL1 PCMT1 F13A1 SNX18 STK39 ECHDC2 AIF1 NR2C2 DENND4C TOM1 CRYZ PKN1 ORAI1 DDX60 GIMAP7 RO60 SP4 CMPK2 DERA GIPC3 SEPTIN9 PPP2R2D FKBP5 SYPL1 MAPK1 UBR1 NIPSNAP3A ACTR2 S100A11 JAK1 LPP GRAP2 PTPRA WDR1 LGALS7 H1-3 MPO PGLS FLNA CARD11 FOXO1 SSBP3 BCR RTCA GNAI2 CGGBP1 CEP250 PPM1A THEMIS ITGA6 PSIP1 FAM107B CCDC9 HMGCL APBB1 RUNX1 PDCD4 RAD9A RASGRP4 CCR7 ACO1 AGTRAP IRAK4 CCM2 NDRG1 LDLRAP1 BCL11B CISD3 ITGB3 CTSG SGTB CYFIP2 EVI2B ATP2B4 RBBP9 CNN2 PTGR2 ARHGAP45 GCHFR CIB1 PRTN3 CTNNA1 SAP30L SPIN1 EPPK1 BKGD MOB3A ANKFY1 ENGASE HSD17B8 TBXAS1 PHF1 NADSYN1 BABAM2 SASH3 EML4 OAS3 HDGFL2 GIMAP4 RPS6KA1 AP2A2 HNRNPUL1 VAT1 CPPED1 CA5B COQ5 ROCK1 INPP5D FECH CORO1C PRKCH IRF3 AGAP2 KDM3B LRRC57 BCL9L TNIK HK3 DEF6 NCAPD3 RETREG1 PPIP5K2 GMPR2 SEPTIN7 PIK3R2 LCP1 OSTF1 PSTPIP1 MINDY1 ZNF22 SIPA1 TYMP ALDOC CD4 CASP4 SYTL1 ZAP70 SUN2 SEPTIN1 UBE2C GYG1 ARHGDIB FGB UBA6 ABRAXAS2 PLCL1 APP APOBR SIRT3 DCPH1 MAP4K2 CASP7 LXN SCML4 PACS1 TPM1 PAK1 MDH1 NIPSNAP1 TMX4 YWHAZ VPS13C ZBTB14 HDHD2 BHLHA15 TPM3 DDAH2 MSRA ITPKB CCNB1 UBA7 HEXB SAMD9 SPATA13 HDGFL3 PIP4K2A ETHE1 DLGAP4 RNPEP HSD17B11 APEX1 DPP4 IQGAP2 CHKB BID CAVIN2 DR1 WASHC4 MAPK3 HMGN2 SERPINB9 F11R GRB2 PLIN3 NOSIP GGPS1 TMBIM1 PARP14 PYCARD UROS S100A12 CALM1 ATXN3 ZNF777 PFKL FLI1 CRIP1 GIMAP5 EIF4EBP2 SIT1 AKR7A2 DGKZ ADD1 TKFC SERPINB1 TALDO1 TSC22D3 GMFG ARRB2 PTK2B PCIF1 STK38 BCKDHB ALLC ARRB1 EHD1 TSN ACAP1 HSPA2 ALDH16A1 HCFC1 IKBKB KBTBD11 CAPN2 FLOT2 NIBAN1 RP2 SLC44A2 ANKRD13A CAPNS1 ARHGAP1 BDH2 LGALS1 CAT OPA3 GNAT1 ROBO3 MYO18A FGG NFYB EDRF1 PPP3R1 PYGO2 CCDC91 NFYC FKBP15 TBC1D5 AK5 CNPY4 RAC2 SULT1B1 NAXD ERMP1 DCK CASP1 DBI BRK1 ALDH6A1 GUSB RSU1 LIMS1 LAIR1 ANXA5 WAS ELMO2 DOCK2 STAMBP S100A9 FAM111B BIN2 YWHAB LSP1 CYTH1 ABRAXAS1 S100B ABI1 DENND2D SPTAN1 MAF1 SENP7 PARVB STAT5B ZNF512 HS1BP3 DPYD NANS UNK PPP1R21 SHFL NCAPH IQGAP1 FGD3 GRK2 CRBN TECPR1 SCRN1 NR3C1 HDGF PML BROX CAP1 FLYWCH2 AGO1 TSC22D4 PSMD10 NGLY1 ACAP2 TPRKB DENND4B GRK6 H1-0 GSTK1 TPMT THYN1 SIRAL1 SH3BGRL SCAMP2 SIRPG ITGA4 LANCL1 RAPGEF6 SPN BRCC3 AMPD3 ZNF512B ABHD14B CLYBL S100A10 MYCBP2 WASHC3 APOBEC3G CCDC158 STX7 TSG101 GIMAP1 NIT1 PARP12 DGKA EPB41 CEP41 IDH2 DHRS1 PECAM1 NCF2 TBC1D10A CYTIP FKBP3 CUTC DNAJB2 PTMS THUMPD1 KIF5A TSPO KIAA1614 NKIRAS2 HBA1 ECI2 OARD1 CAMK1 TRAF3IP3 CARD8 ADA CLTB SERPINB8 HMGN5 ATM WDFY1 TOLLIP PHYKPL HEBP2 SEPTIN6 CAPZA2 TES SH3KBP1 TLN1 EPN1 DCPS WDR76 ABI3 PTPN18 LCK SMARCA1 THEMIS2 GAA OPTN GNAI1 RIPOR2 CNTROB CDKN1B OAS2 MYO1G ALAD ABR PDLIM2 VASP NIF3L1 PPBP ZYX CAMK4 AHCYL2 TSEN2 NUDT16L1 KDM2B NFXL1 PECR PSME1 ERCC4 ITGAL MIS18A GPRIN3 STAT2 AIDA ZMYM2 PAXX TMLHE CTSZ SELL CLC UBASH3B NCOR2 CFL1 RGS10 GLG1 KCTD12 PACSIN2 ATP13A3 CYBB WASHC5 PSMD5 PUDP KIF11 CCS TAGLN2 RASA3 PDLIM1 NPEPL1 DENND1C PSMB9 H1-1 CBL PRKD2 FGA VAV1 CD247 SDCBP STMN2 HDDC3 DGLUCY BPGM MYO1F PRKACA KYAT1 SYNE3 OGFR GMIP EML2 UBE2I HECA UIMC1 CIAO3 SH2D1A GLOD4 LTA4H NDRG2 PYGB FLNB FAM169A APBA1 IL16 PPP3CA CZIB C11orf68 DNAJC13 WIPI2 TPM4 RDH10 H1-10 VPS26B GSTM1 PRKCD TMEM256 ANP32A BUB1B RPS6KA5 IDH1 PIN4 ARHGEF18 PTER MICAL1 FYB1 TBCC ETS1 RNASE3 LY9 CASP6 PCCA CD14 MYL9 TAF9 DNPH1 EML3 PREX1 LHPP ERCC6L CMAS VCL HAUS1 TMSB10 CDC42 NLRX1 PRDX2 PLEKHF1 MAPK13 RPS6KA3 FOCAD CCP110 SHPK CD3G CAPN1 AGTPBP1 PRKAR1A MAP2K6 RECQL BPNT1 GSR TMT1A TPI1 PTGR3 APPL1 SEPTIN5 CASP10 NLRP2 GP1BA ITPR2 FHL1 GALM ACYP1 SIGIRR GINS1 VPS4B DNM2 MTPN DGUOK PDP1 FMNL1 DOCK11 CFDP1 LASP1 CRTC3 SH3GLB1 GPX1 PRKACB HP1BP3 BAZ2B ERI3 EIF4E3 SELPLG STING1 TBC1D2B LYZ BLM TMOD3 CYBA ACTR3 FDXR LGALS9 ALDH2 PPP2R5A TRIM38 RIN3 RFLNB CORO1A CRIP2 NRF1 GSTM2 TCF7 PBXIP1 RNF31 ISYNA1 SERPINA1 ISG20 PDCD6IP GATD1 ACTG1 CYLD GALK1 CTSS CHMP7 MBD1 SRP9 ANXA4 GSTO1 AGPAT1 RBCK1 BCL10 MYL6 NAAA CRYL1 APBB1IP PIK3CD PRDX5 ANXA6 AKNA EPHX2 AKAP13 PLEK CRTC2 INPP4A ARHGAP30 SKA1 IPCEF1 GCA RCSD1 ISOC1 NCALD CHTF8 KCNAB2 TRAPPC6B NECAP2 TMEM63A IFI35 DCUN1D1 GPSM3 THEM4 MAP4K1 POLE SLC25A24 APOL3 GPX4 ITGAM MIEN1 IKBKE CAST VAMP8 DSTN NOA1 SEPHS2 WDR91 SH3GLB2 RAB5B RGS19 GALT ABLIM1 CAPZB POU2F1 TRADD GRHPR UBASH3A RASGRP2 N4BP1 VPS37B AAMDC RNASET2 AP1S2 STK10 RGS14 TMA7 TWF2 SH3BP1 S100A8 ARPC5 AAK1 PGM2 TPP1 SELENOH TBC1D10C PXN DOCK9 PRKCQ OR4A15 MCU CCDC88B NAE1 DBT AHSP DECR1 CARHSP1 MAPK14 CIAO2A BRD3 SNX6 GLIPR2 DCXR LZIC ERBIN EVL SPTBN1 PLCG1 PANK4 GBP1 TIFA HBM ARHGAP15 SEPHS1 CD3D TRIM21 ANXA1 APIP TSTD1 LRRC20 SERPINB6 CRLF3 CYRIB CD38 TRPV2 NMT2 FCER1G RMC1 GLRX DPYSL2 GDI1 ALCAM MTM1 RABGAP1L FYTTD1 CYFIP1 GP1BB DMAC2L STK17B CTSD ITGA2B S100A6 RAB32 CAMK2G KATNB1 ADH5 MYH9 PARVG CYRIA CARD16 TKT RAB3D WDR37 ARPC1B PLEKHA1 IAH1 MOB2 PTPA LGALS3 WASF2 ACTN1 ZNF740 PIK3R1 DAP MYADM TMIGD2 DSC1 FLOT1 CUTA NMNAT1 PALLD GRAP ARHGEF1 GSS SSBP2 VAMP3 RNF213 NEK9 ARHGAP25 CAPG PARP10 PLCB2 ARPC4 AHNAK BLVRB ERAP1 MPI GSDME CLIC1 RAP1B MAP2K2 FBP1 ZNF652 SCRN2 WIPF1 HERC4 OGA GIMAP2 ADAM10 HMGB2 S100P ING1 GOPC ARPC3 ANXA11 AKR1B1 COQ7 CD28 NFATC2 COTL1 TIPE2 WDR81 DLGAP5 ARAP1 DTX3L NDRG3 HACD4 MDFIC UGP2 ARG2 ZNF276 IFIT5 MYO9B ARHGEF6 HERC1 ARL3 BAG3 MNDA TTC9 RBL2 ELANE ARHGAP4 GPA33 TEX30 CDKN2AIP SBF1 BIN1 TPK1 FN3KRP LBH GALK2 H1-5 MAST3 C15orf40 ACTBL2 ORC6 LRCH4 CNTRL CSRP1 UPP1 PYHIN1 MTMR12
Column: mmc3.xlsx-Th0_vs_Thp_Down_at_24h-Proteins_detected_as_differentially_expressed_between_Th0_and_Thp_and_down-regulated_in_Th0_when_compared_to_Thp_at_24h
Caption: 72 hr after the onset of the polarization, respectively (Figure 1A; Tables S1 and **S2**)  Table S2. The Up- and Downregulated Proteins between All Cell Types (Thp, Th0 and Th17) and the Z Score Standardized Expression Values of the Differentially Expressed Proteins between Th17 and Th0, Supplemental Table information Related to Figure 1

Genes (1003): HSPA14 NFKB2 DHCR24 PEX14 ATP1B3 CEP170 SHKBP1 POLA1 CHD7 MBOAT7 P4HA1 SLC16A1 MRPL22 MRFAP1 TMEM70 NME1 LRRC8C SEC61B CCNT1 STEEP1 CACYBP HAT1 AAMP NDUFAF2 UTP4 ZC3H7A MRPL44 CLUH EMC1 TMEM97 NUDC SLC3A2 ARMCX3 GTPBP4 TOP1 TTC4 ACOX1 ERI1 IRF4 SQSTM1 CDC34 DTD1 CHRAC1 PFAS RPL18 EIF4G3 TOMM6 CMSS1 MSH6 DNAJC19 WDR43 ACBD5 NSA2 TOE1 SYNCRIP EIF3E POFUT1 PELO PANK3 BMS1 CENPF ABCD3 DESI1 HSPA13 FKBP11 BYSL TGS1 SYF2 CSNK1E HK2 SMN1 ECSIT TBL3 HEATR1 ATAD3A SPOUT1 CD2 TOPBP1 NPM1 RPL36A HELLS MRPL19 POLA2 MRPL15 TANGO6 MRPL55 UBE2S HSPBP1 YTHDF3 MDC1 LEMD3 PTRH1 G3BP1 NTMT1 AHSA1 CCDC137 IARS1 UBAP2 PPP2R1B HYOU1 PPP1R10 DDX10 NCKIPSD IDI1 RYBP ST6GAL1 TFAP4 ACLY PI4K2A BCAT1 SCO2 SFXN4 SLC4A7 WARS1 LRRC59 NOC4L C12orf43 HSPA6 CDK2 SRA1 ANAPC7 BPNT2 ZNF593 ACSL4 GSPT1 SH2D2A KLF16 ACACA HSPD1 TSLIG3A EIF1AD RPS25 NOP2 RPL10A CCDC124 MVD OGT MRPL43 TSFM RPS19 YIPF3 TOMM22 FKBP4 CDCA7L SLC38A1 RNF138 MRPL14 DHX30 PHB2 NOP9 MARS2 NAA15 TMX2 STUB1 CLPB KCTD10 TUBAL3 ADSS2 NOC3L MRPL50 URB2 RRP1B TRIP6 TMEM33 MINPP1 FDFT1 MRM1 EEF1D OAT UTP20 DNTTIP2 LYAR MRPL34 FASTKD4 PARN DDX3X DUT ALG1 MRPS34 UHRF1 ETNK1 MRPL18 XTBD1 RPS24 MRPL49 SLC29A1 SLC25A32 TPT1 SLAMF1 MED4 SEC24D RPL31 RSL1D1 DCAF13 FOSL2 KIF21A DCTPP1 GRPEL1 CDC123 FBXO7 TNPO3 GPATCH4 POLD1 HLA-A GLS THADA FASN MRPL47 NOL8 NUCB1 MRPS25 CCDC50 RAD18 JMJD6 PUM1 RARS1 BZW2 RPSA RLIG1 WDR46 IMP3 ATP6V0A2 PTRH2 MTFP1 CLIC4 RPS12 MRPL24 HGH1 BSG VMA12 JAML ZNF598 DDX51 NPM3 PWP2 COLGALT1 LSM12 MRPS28 DHX36 CD74 NAMPT RMI2 AATF TMEM214 CLPX DDX49 MTHFD1L NLE1 KPNA2 RPS13 RFTN1 MCM2 WDR75 MAK16 NLN LSG1 SNUPN UTP18 RPL22L1 SLC35B2 LETM1 PMPCA HSBP1 MRPL39 BCL2L1 POLE4 ACOT7 CAD EIF4G2 SEPTIN4 REL BUD23 ABCB11 DHFR ESF1 RABGGTB MRPL27 EXOSC9 CERS2 RPS19BP1 TBCD ANAPC5 GADD45GIP1 GTPBP8 TTI1 NEMP1 AGPS CELF1 PWP1 LEO1 RRP9 MCAT ARMC6 MRPS23 IPO11 SLC7A5 MRPL1 GOLGA2 ZNHIT3 KRR1 ACTN3 SPTY2D1 PSMG1 TOR1AIP2 MRPL4 PDIA6 MARCHF5 POLDIP2 RBPJ METTL15 UPF1 ZBTB21 MLF2 PINX1 APOL2 HIGD1A SLBP MMGT1 PSMB7 MRPS2 LSM14B YME1L1 RSL24D1 ZNF217 SAMSN1 AAR2 DDX54 EIF1 ENO3 SRRM2 DUSP23 MTHFD2 NIFK SEC23B STOML2 RPL13A EIF4B APOC3 RBM28 MRPS17 CCDC47 TTI2 ASNS NCDN PVR KIF15 CD40LG NUP93 RPAP3 CCDC59 UTP14A SMC4 PRRC2C TXNDC9 QTRT2 PDCL3 GOLM2 RPS17 GNL3 ATP2A2 ZPR1 RPL32 SAR1B TNF HSPH1 IMPDH2 SND1 AGFG1 MRPL53 WDR74 PRIM1 NUFIP2 MRPS26 RPL35A CYP51A1 RANBP9 MCM5 RPL7L1 MORF4L2 RRP15 PSMG2 MAD2L1 EEF2 PA2G4 CHURC1 DDX21 ARL6IP1 ECPAS RPL15 MPHOSPH10 TIMM50 GRAMD1A SERBP1 AARS1 DDX5 ZCCHC9 UTP6 RPL13 CLASP1 MTX1 MRPL57 HMGCS1 PPAN NFU1 TICAM1 EBNA1BP2 EIF4EBP1 TXLNG NOM1 DDX50 MRPS6 UBR5 WDR36 TRAP1 VMP1 TXNDC5 SBNO1 SLC25A10 PSME4 DDX31 ZC3H8 HUWE1 USP36 RBM19 WDR4 MAP2K3 TFDP1 TBL2 ATXN2 NCOA3 BRAT1 BTF3 PSMB6 TOMM40 ACSL3 LTV1 MGAT2 PYCR2 RIOK2 IPO5 SLIRP NOP14 LRPPRC SLC38A5 LLGL1 RANGAP1 HEXIM1 ZNF706 MCM7 MORF4L1 KPNA3 PABPC4 GRSF1 CLPTM1 RPL38 RNF20 PES1 NUCLEOLIN CHORDC1 PSMB5 BAG2 QSOX2 MRPL3 SHMT2 DCAF1 LONP1 ANKHD1 EIF2B2 VMA21 SRGN NMD3 RPL9 DNAJB6 HSP90AA1 MRPL11 CD82 MRPS7 RRP7A BAZ1A RECQL5 IDE RPS27 MPHOSPH6 DDX47 RRM2 SEC63 TIMM17A SLX9 CALCOCO2 DDX28 GRWD1 BAG6 PAM16 UTP25 EIF4A1 ATXN10 FANCI TNFAIP3 HDLBP G3BP2 PRIM2 KLHDC4 PLK1 POMP MRPL12 TRAF1 MRPL17 ABT1 ZFAND5 POLR2H ELOVL5 NOP16 DNAJB11 TFB1M PDXDC1 EEF1B2 TIMM44 TFRC RILPL2 FAM241A CCDC86 LUC7L QRSL1 ZNHIT2 YBX3 HAX1 CTTN LARP4 MSMO1 FNDC3A NCAPD2 EIF4E2 UBE2A RPL34 RPS9 TCF25 KLC2 TOX4 FTSJ3 PC GALNT2 GPHN LIG1 BRIX1 CGAS NUP188 YTHDF2 POLR1F SPTLC1 MRPL37 GFM1 PCNA LMAN1 ATXN2L REXO4 GID8 TP53I11 POLR1C SRFBP1 POLE3 DIMT1 NOLC1 SOAT1 TIMM21 NACA NKRF SPART DDX52 DUS3L GNL2 GOSR1 RPF1 FHOD1 MRRF DHX37 DHODH MCM4 CEBPZ PGAM5 HSPE1 RCL1 NPRL3 PRMT3 ETF1 SELENOI ANAPC1 RRP1 GTF3C3 HSPA9 DDX3Y SLC30A5 MACROD1 UTP3 NOB1 MTPAP POLD2 POLR1B ELOVL1 FSCN1 RPS3 NGDN MAT2A FASTKD5 TUBA1C RPL27 HSPA8 RPL6 NCBP2AS2 NUDT4 NRDC NCLN AK6 METAP2 RTTN CHEK1 RB1 SLC25A19 TIMMDC1 EIF2S1 FDX1 NOL11 FASTKD2 SAAL1 TRMT112 DDX24 TIMM8B EMC3 SPEN SEL1L SCAMP3 TFB2M RRS1 SEC11C URB1 SERPINB2 IPO7 ZMPSTE24 NT5C3A CDK7 CTU1 CNPY2 POLR1E USP10 CSDE1 WDR12 TENT4B RPL3 SMIM12 NAP1L1 SRM DNAJB12 CUL1 KPNA6 ART4 MTREX RPL7 TSR1 ORMDL1 WDR3 RBM34 ZFP36L1 CHAF1B ATP6AP2 MCL1 MRPS5 ALKBH6 MRPS22 CARM1 NSUN4 NIP7 NFATC1 HLA-C BCLAF1 USP19 NAA10 ICAM2 HLA-G RPS23 HSPA5 CTPS1 COIL SLC27A4 CHD1 NAA25 TYMS EEF1G GTF3C2 SRPRA SMG9 ITM2A DAP3 GEMIN5 ZNRD2 HSP90B1 TRMT1 TNFRSF4 TELO2 RPL28 DNMT1 RPS21 MLH1 PTCD3 SLAIN1 YRDC RHOT2 MALSU1 RDX POU2F2 STAU1 MRPS16 RPS28 UBAP2L UCKL1 PPA1 RPL37A CHD4 RIOX2 LPCAT1 JUND CD226 DDX55 SERF2 EDC3 MRPS27 RPS4X TDP2 EMC10 GART C17orf75 DCUN1D5 DNAJA3 LARP4B ERAL1 MRPS24 TM9SF2 IPO4 IFI44 UTP11 NOP53 HPDL ATAD3B MANF SRPRB EXOSC8 MYOF CCNA2 IRF8 GALE DHPS NOL10 IL2RG RPL17 TOMM20 BZW1 DHX33 PPIF PIP5K1A NAB2 DNAJC3 GNL3L JAK3 DNAJC1 MRPS14 PNO1 EYA3 NSD2 MKI67 PATL1 CAPRIN1 CDKAL1 CWC22 MTRR FSAF1 MRPS31 ABCF2 MCMBP PUM3 WDR55 TNFSF14 COA7 ZNHIT6 TK1 STRAP GEMIN4 SEMA7A ATP6AP1 ERLIN2 TXLNA B2M RPS16 EMC7 MRPL48 ICOS MRPL45 NME2 PAK1IP1 ANKRD17 MCM6 PLS1 PSME3 APOA2 RPS6 RIOK1 CSNK1D ECD DOHH AKAP8 SERINC1 GABARAPL2 PREPL HLA-B RANBP6 DDX56 FBXL6 SUZ12 GTF3C5 TMED3 PSAT1 PPP1CC MVK WWP2 NSMCE1 AFG2B CCT2 NAT10 TSR3 FABP5 CHAC2 CLNS1A SCRIB IFIT2 ZNF326 TRMT10C SMARCA5 RFC4 HM13 EIF3F POP1 NUP153 PUS7 C8orf33 MYBBP1A RRP8 TMEM128 ARF4 PHF6 SLC25A6 EZH2 EED RIF1 SMC2 DDX20 RRBP1 NOL7 IREB2 GLMN TOMM5 PYCR1 CD200 PMPCB PRMT1 PDCD2 TARS1 PFKM TMEM126B ECE1 RHBDD2 IMP4 PAF1 SPG21 CDC27 DDX27 MRTO4 NSDHL ROMO1 METTL1 DNAAF5 SLC1A5 DNAJA1 WDHD1 LMNA ANKLE2 PHGDH YBX1 RPL19 NOAZFP METTL5 MRM3 GTPBP10 TTF2 MRPS18B SSNA1 RPP25L POLR1A WDR6 PNPT1 AGGF1 SRCAP RPF2 IRGQ MRPL13 TOMM34 AFM MRPS35 SLC2A1 TOR1B MRPL10 NAA50 MRPS9 MRPL32 ZCCHC3 DNAJC21 JUNB EMG1 MRPL20 GIGYF2 SRPK1 COX17 EIF6 ATAD2 ATP1A1 ABCB10 KNOP1 TMEM165 PRR3 GTF3C1 NAF1 CDK4 ACTR8 FOXK2 PRDX4 MAP4K5 BTAF1 MCM3 RPS15A RMDN3 FAR1 POLR1G PCLAF NOC2L RCN1 RRM1 DNAJC7 EPRS1 GCLM TRMT5 OXA1L EIF2A YJU2 OGFOD1 DCP1A MRPL41 BOP1 CFAP298 PRORP UBE2T DDX18 NDFIP1 BCCIP ALDH18A1 RBBP6 UBIAD1 C12orf57 PAICS ABCF3 HSP90AB1 RPL36 SMARCAD1 LARP1 XPO5 EIF5B ELAC2 IVNS1ABP NABP2 NOL6 TTC27 DIS3 PALM2AKAP2 RPS3A PABPC1 NOL12 ZNF622 PDCD2L AARSD1 CCDC6 RRP12 HIGD2A PFKP RBIS C19orf25 ELOA SDAD1 DNAJC2 GEMIN6 GFPT1 RPL26 RRP36 PDCD11 FAM241B MRPL9 KCTD5 DHCR7 CHD8
Column: mmc3.xlsx-Th0_vs_Thp_Common_Up-Proteins_detected_as_differentially_expressed_between_Th0_and_Thp_at_both_24h_and_72h_and_up-regulated_in_Th0_when_compared_to_Thp_at_72h

Genes (768): RGS10 AIDA RASGRP4 NR2C2 PLCG1 PDP1 OAS3 RUNX1 ENGASE ERI3 NAAA LBH MGMT ABLIM1 GATD1 MAPK13 STK38 GMFG MYADM STK10 ZAP70 PARP10 PRKD2 CD4 SULT1B1 NFXL1 EIF4EBP2 SEPTIN6 LASP1 TBC1D10C MYL6 ANXA1 UBA7 PHYKPL STX7 RPS6KA1 CASP7 DAP AKAP13 KCTD12 H1-5 PSIP1 VPS18 ITGA4 UBE2H PUDP PRDX5 SELPLG ABI3 ARHGAP15 DOCK9 FLI1 TBC1D10A ARAP1 GSTM1 ATP2A3 RIN3 PIK3R1 CRIP2 PYGO2 NMNAT1 ACAP1 BRD3 ARHGAP25 TMEM63A RP2 TPRKB BDH2 HACD4 KCNAB2 SLC4A2 ABI1 ALDH16A1 FOXO1 FCER1G ALAD SPN OGFR ELMO2 F11R BPNT1 THUMPD1 DNPH1 FN3KRP CYFIP1 CAMK4 HDHD2 TAF9 UBE2I GRB2 IMPA1 HBM SCRN2 EPB41 MICAL1 AP1S2 MYO9B ARHGDIB HDGFL2 GDI1 AKAP8L OSTF1 TWF2 WASHC5 PACSIN2 SDCBP PIK3R2 C15orf40 BAZ2B TPI1 WAS OPA3 CRYL1 CARD16 CCDC88B PTGR3 TLN1 SERPINB8 TMX4 SCRN1 MSRA ANP32A BHLHA15 AGTRAP ADA RMC1 AGAP2 ANKRD13A CFL1 PLCB2 PKP1 RTCA DNM2 GGPS1 MDH1 NAE1 PGLS NDRG3 SBF1 ITGAL AKR1B1 GAA GUSB RPS6KA5 IAH1 HMGN2 NIPSNAP1 SNX6 CMAS NCOR2 ARRB1 NCKAP1L ANXA6 CNN2 PPBP MPI GCA SMARCA1 CD3G ZNF276 SENP7 NR3C1 LAT CARHSP1 RBBP9 PLIN3 CYFIP2 GMIP ISG20 H1-3 CD38 RAB3D PBXIP1 RAC2 RASA3 HCFC1 PSMB9 TECPR1 ABRAXAS1 ATP13A3 ACO1 SRP9 APBB1IP ERAP1 EVI2B HSPA2 PCIF1 CAMK1D DCUN1D1 EML3 SELENOH MOB2 ALDH2 AMPD3 TRADD GNAI1 ELANE ARHGAP30 CCDC158 MTMR12 PRKAR1A DERA CASP1 RETREG1 ANKFY1 TOM1 BLOC1S3 MPO SPTAN1 TRAPPC6B FYB1 MBD1 UBR1 MAPK1 PTPN18 ABHD14B LPP DDX60 SEPTIN1 YWHAB FGD3 ARHGEF18 RFLNB SELL AKR7A2 ARHGAP1 HERC1 VAT1 RIPOR2 CORO1A BIN1 TRAF3IP3 EDRF1 APEX1 SH3GLB2 DENND4B CHMP7 LY9 GBP1 TKFC RCSD1 STAT5B TLE5 ARHGAP4 SEPTIN9 TPP1 DENND4C H1-0 MNDA ARL2BP PAXX OARD1 PRUNE1 CIB1 ARPC5 PYHIN1 ROCK1 RBCK1 DLGAP4 UBE2C SLITRK3 CTSB S100A6 TMLHE NUDT16L1 VASP VCL CAPN7 PLEK DPP4 THYN1 DGUOK THEMIS2 BPGM OPTN ARRB2 RGS14 PECAM1 PLEKHF1 TMA7 CHMP1B CD247 FDXR WDR81 SYPL1 WIPF1 CAPZB UBASH3B CTSZ S100A10 DENND2D PRKACB IDH2 NCF2 CCDC9 ANXA11 MINDY1 SH2D1A TPK1 ECI2 FLOT2 GALK2 RNASET2 NANS RPS6KA3 BABAM2 TEX30 ASAH1 IL16 LAIR1 ISOC1 PSMD5 CDKN2AIP CDKN1B ACTR2 MYO1G PIK3CD SEPHS1 CUTC ALDH9A1 PYGB SH3GLB1 GIMAP8 VPS4B PIN4 ACTG1 MAPK14 FYTTD1 VPS37B SEPHS2 KIAA1614 PCCA HK3 HEBP2 GIMAP5 CAPNS1 TSN SIRPG GNAI2 SSBP2 FBP1 NECAP2 VAV1 ABRAXAS2 ERMP1 KLC4 CPPED1 LZIC RGS19 HEXB NEK9 MCU SCAMP2 POU2F1 NAPRT PRKCQ EPPK1 SPIN1 CZIB YWHAZ HDGF GSR TTC9 DCPS DMAC2L SHFL CTSS TSG101 RAB4B CLC SH3BGRL S100P SLC25A24 DENND1C BROX FAM169A NFATC2 GSS CISD3 ADD3 RASA2 SYTL1 PPM1A AIF1 ERBIN PXN GLOD4 NMT2 PARP12 NGLY1 PDLIM2 CNTRL S100A12 HDDC3 LSP1 DGKA RIGI ARHGAP45 ITGA6 ZNF777 ETS1 PRKCB ZNF740 MECP2 MYH9 CASP4 HDGFL3 CTSG LGALS1 CAMK2G ACTR3 PTK2B HMGCL ACAP2 BCKDHB DNAJB2 CHTF8 CNTROB GSTM4 ZMYM2 MDFIC NLRP2 PRTN3 CD3E TMEM256 SAP30L TXNIP COTL1 CAPZA2 TKT UPP1 PAK1 TIPE2 LZTFL1 GRHPR GPSM3 NIF3L1 S100A4 AP2A2 BCL9L PPP3CA CHKB SPTBN1 WIPI2 IKBKE MYO18A ZNF512B EHD1 CAPN1 GIMAP7 JAK1 C11orf68 GSDMD EPHX2 SAMHD1 GLIPR2 CASP10 AGPAT1 SEPTIN7 TBXAS1 LRCH4 GLRX FLYWCH2 ALLC LCK TCF7 SYNE1 TBCC CTSD PSTPIP1 AHCYL2 TPM1 SUN2 HNRNPUL1 SKAP1 CRIP1 CTSC CLTB TBC1D2B FMNL1 NFYB LANCL1 ABR MAST3 EML4 APOL3 PANK4 ACYP1 ADAM10 ITGA2B DGLUCY DR1 WDR37 HERC4 INPP4A PHF1 CLYBL CYLD PPP2R2D LXN PSME1 GMPR2 ING1 IQGAP2 UBASH3A CA2 LRRCC1 SH3BP1 NADSYN1 FLOT1 PECR THEM4 BKGD PYCARD HSD17B8 CAPN2 GSTO1 CCM2 VPS26B ZYX PTPA GRAP WDR1 EIF4E3 RNF31 UROS CAPG GSTK1 INPP5D ERCC4 LTA4H CYBB TSEN2 RASGRP2 SH3KBP1 AHNAK ATM UGP2 NAXD PRKCH SPATA13 IPCEF1 DPYSL2 DPYD RASSF2 CYBA ARHGAP9 MARCKSL1 SERPINB9 APIP SSBP3 CBL LHPP FLNB CCDC91 CCR7 PRPSAP2 RNF213 RNPEP CRTC3 APOBR TMSB10 GRK2 PSMD10 GIMAP1 CNPY4 FKBP15 CD3D RAD9A ETHE1 CEP41 H1-2 DGKZ ARPC4 PRDX2 ITGB3 DOCK2 F13A1 TRPV2 DCK PACS1 MYCBP2 PLEKHA1 BCL11B S100A11 PTPRA PDCD4 HSD17B11 RAB5B SP4 NDRG1 HNRNPH2 PML DDAH2 PPP3R1 CGGBP1 HECA DOCK11 CD14 SIPA1 TPMT VAMP3 ALDOC HBA1 HP1BP3 PPP1R21 NKIRAS2 PKN1 NPEPL1 SGTB KATNB1 LCP1 PGM2 S100B COQ7 CRKL ITPR2 CMPK2 IFIT5 MAPK3 TMBIM1 COX6A1 DBT AAK1 MTPN KYAT1 CCS ATXN3 NOSIP LDLRAP1 GIPC3 NRF1 RAB32 WDR91 TMIGD2 CRYZ UIMC1 FHL1 GTF2A1 ZNF512 TSPO GOPC GPX4 BCR TMOD3 FGG SERPINB1 ACSS1 CAP1 PPIP5K2 AAMDC CARD8 PTER COQ5 ADH5 APBA1 SIT1 MAF1 GPX1 BRCC3 RABGAP1L PPP2R5A S100A9 ARHGEF1 PTGR2 NUB1 EML2 ORAI1 ARPC3 HCLS1 KRAS GLG1 EVL TPM3 PRKACA CRBN ARHGEF6 SLC44A2 MAP2K6 CYTH1 SAMD9 ACTN1 CAVIN2 CAT SIRT3 AGO1 CAST TNIK APPL1 ALDH6A1 GALT PGGHG MAP2K2 THEMIS TAGLN2 S100A8 EPN1 VPS13C BIN2 DOK2 UBA6 CASP6 NLRX1 CFDP1 CDC42 RAPGEF6 KBTBD11 SERPINB6 FAM107B HMGB2 PPP3CB GRAP2 MAP4K2 DEF6 CIAO3 SYNE3 PDCD6IP UNK HAUS1 PIP4K2A VAMP8 BLVRB RO60 FLNA WDFY1 CALM1 TSC22D3 TSC22D4 GRK6 NHERF1 BRK1 ADD1 TALDO1 NIPSNAP3A CRLF3 TOLLIP APOBEC3G PDLIM1 HS1BP3 ITPKB RAP1B TES SASH3 PFKL DCXR GSTM2 LRRC57 LGALS9 DHRS1 AKNA TSTD1 ARPC1B WASF2 ZNF22 BID SYNE2 ATP2B4 AZU1 DECR1 FECH IRAK4 LYZ MOB3A GPA33 GIMAP4 CYRIB H1-10 NFYC
Column: mmc3.xlsx-Th0_vs_Thp_Common_Down-Proteins_detected_as_differentially_expressed_between_Th0_and_Thp_and_down-regulated_in_Th0_when_compared_to_Thp_at_both_24h_and_72h

Genes (763): FAM111A NDC80 RPL24 PSMD7 VPS37A CCT5 TRAFD1 PSMD11 BST2 UBE4A RPAP1 PSMD6 PRRC2A RPS14 RBMS1 GNG10 ZNF281 PPP5C PGP DCAF8 PAPOLG FEN1 SIRT1 RNF126 IER3IP1 TBK1 DDX41 DCP1B TTC33 GNPDA1 PCM1 HNRNPAB UBE2Q1 MALT1 RUNX3 NUSAP1 TRUB1 MMAB AFTPH GNG5 GNB4 DLGAP5 TSEN15 ELP2 EXOSC4 NT5DC1 PSAP CDK6 XPOT EIF2B5 ARFGAP2 WRAP53 CANX MRPL33 ZCCHC8 PDLIM7 NDUFAF1 RPL30 CHCHD4 PEA15 MNAT1 PSPH EIF3I KLC1 HAUS6 ERO1A MRPS12 ELL EZR PKM NCAPG NR2C2AP STAU2 PSMC4 COQ8B CTU2 YARS2 COPS7A TMEM14C EARS2 TBC1D4 PPFIA1 AHCY HIRIP3 RFC1 KIF1B EIF2B4 PIH1D1 ERLIN1 TXNL1 KDSR UBFD1 TOMM70 ATP2C1 INPP1 PFDN2 AIMP1 TRABD UMPS PBK MAP3K20 PREB PPM1G TLN2 ARF6 EIF3D ASF1B LAMTOR4 NUP42 PLS3 PMS1 EXOSC2 EIF2B3 NUP107 SURF4 POLR1D VDAC1 RCC1L PSMD14 NAA30 LUZP1 CCT6A RAB7A RAB5A RNF40 MTR TXN2 KIN PSMD4 C19orf47 CIT SLC4A1AP PDCD5 RPS7 TLK1 COA4 LRSAM1 RPL4 WDR77 DPH5 CARS1 NVL IFRD2 VARS1 SSR4 EIF3H MIB1 CDK12 MRPS18A HMMR ELOB KPNA4 TCAF2 GATB LRRC40 PCF11 MIF4GD CNP ATL2 TANGO2 TRIP10 ALDOA TUT1 MEPCE FKBP8 HYPK CLPP EIF2B1 UROD RPL27A EIF2AK2 KIFBP RALBP1 PTGES3 EXOSC5 GOT1 ARK2N ARL3 TPD52 TUT7 PPID ATP6V0D1 PTPN1 CPSF3 ARL2 MRPL38 HSD17B4 UGDH CD2BP2 GTF2F2 TMEM167A TTC5 CCL20 B4GALT1 BAG4 HCCS GLRX3 SEPTIN8 HBS1L EXOSC6 HACL1 ATPAF1 ASCC1 SGTA RDH11 KIF3A RPL8 UBE2L6 SBDS GSTCD PHAX AP1S1 PCK2 SUGP2 RNF25 KIF23 PLAA CDC23 FXR1 EAPP MOSPD2 MX1 MRPL40 ACAT2 KIF2C CTDP1 PSMD13 IFI16 CD63 HAUS4 CTR9 SCP2 RPL21 HNRNPLL CCNB1 ORC2 DDB1 ELP3 DDX39A BIRC6 KIF2A STMN2 HAUS7 UFSP2 CCT8 PAIP2 ZC3HAV1L U2SURP NUP160 ITGB7 PTPN2 ZFC3H1 EEF2K JPT1 MGME1 PLSCR1 TUBB6 LACTB2 MRPL21 SLC38A2 CCDC117 TIMELESS CDC45 LARS1 BCKDK EIF2D RTN4 ZNF280C ANKRD52 RPLP2 MRPL30 NSUN2 FAF2 MPST FANCD2 MRPS10 SLC25A22 SHCBP1 NAA35 RFC5 RAB33A SPC24 CROCC TARBP2 ZC3H15 VRK1 PSMG4 RBM23 DNASE2 SLC16A7 EIF4ENIF1 CIAO2B RPS10 CCT6B LIMA1 NUDT9 PSMC2 CEP43 EIF3A AGFG2 GMPS TIMM17B THG1L CORO1B TEX264 WBP4 KPNB1 C5orf22 SPOCK2 SPAG5 FOXRED1 PRDX1 RPS2 KIF22 PRXL2A RPUSD2 PARL CAMK1 GNE FXR2 SATB1 UBE3C AP3M2 RAB1A DUSP12 FHL3 EIF3L AHR APOD GINS4 PEX19 POLD3 PASK CMC2 ZC3H7B DAGLB SSBP4 PTPMT1 CDC16 PEX16 PGAM1 RPS15 AACS WAC MRPS30 MTF2 URM1 AASDHPPT EXOSC7 ZW10 TUBB4B GEMIN8 DRG1 RPL35 LGALS3 PALLD CHAF1A TOP2A SNX5 PPIL4 DCTD ABCE1 CCT3 SUGT1 VAPB DHX16 PHYHD1 ARFIP2 RPL5 STK3 NUDCD3 DTYMK MRPS11 TBCE IFT25 EMD HSD17B12 SERPINH1 PSMD12 RPL10 SIRT6 PSME3IP1 UBE2K CYB5R4 RPS18 CERS6 NUP62 STAT3 EBP LAP3 TMA16 EXD2 ABHD11 MRPL58 PPP2R2A NUDCD1 UBE2E1 SLAMF6 HTRA2 EEF1E1 CLK3 LSS AAGAB IFITM2 BUD13 ZFPL1 DNTTIP1 TTLL12 DYNLT1 CLEC16A RPLP1 AIMP2 RAB27A HACL2 CSNK2B CD55 C1D MKRN3 PSMC6 MRPL28 PFDN4 CCDC25 SREK1IP1 EIF3B RPL23 PFDN1 SRP19 RACK1 R3HDM1 RFC2 KTI12 WBP2 MGST2 INPP4B NUDT1 CENPM CHMP5 TOP3A HEATR3 QPCTL EIF3M PSMD8 DHX29 UBR2 PHB1 DDB2 GCN1 AFG2A RHOC YWHAH LARS2 PCID2 EMC8 PGRMC1 CTNNA1 IFIH1 KIF21B PPP6R3 MAGED2 MAT2B SP140 STAT1 RPL26L1 USP14 ZFAND6 EXOSC10 GMDS CDYL SEC61A1 DIP2B PUS3 CETN3 CIP2A UCHL5 CPOX INCENP SNX9 SFXN1 CD9 MYG1 EIF5 SYVN1 SPAG9 MBD3 RPL12 RPL11 HAUS8 UPF3B EMC4 PGM3 RAB3GAP2 ZDHHC13 PPP1R14B C2orf69 SEC24A RBM17 EHD4 EIF4E RRAS2 TRIP13 PARP9 PARP14 ATRIP GIPC1 SENP3 CCDC51 RPL22 YWHAQ DEGS1 CPM RAB18 APTX GEMIN2 TCP1 TMEM41A ZFR AHCTF1 CEP55 UNC119 PFDN6 CAMSAP1 MSTO1 RPUSD3 UBE2M TEP1 DPAGT1 ADI1 CD81 EMC2 YARS1 RBM27 RPL7A C1QBP ABCB8 THOP1 MAP4 CIAO1 TPX2 RACGAP1 PSMC1 RPL29 APOBEC3C USP9Y CCDC61 CBS KARS1 TTC1 WDR26 ACSS2 WDR11 GPAT4 PSMC3 FDPS TACO1 COX15 HDAC2 GTF2H1 MRPL16 STX12 MSH2 ELP1 GAN NCAPH TAMM41 MRPL46 NDC1 TUBB8 EIF3J LYRM7 SYAP1 PYGL RNF114 GLT8D1 RCC1 EIF4H KDELR1 RBBP7 UAP1 DDX19A TOMM7 SUPT16H TUBB NUP37 SAP30 MYH10 ACSL1 KCMF1 LAMTOR1 REXO2 ANKZF1 SHMT1 FUT8 ACY1 MED30 EXOSC3 PMVK NUP43 PRPF3 EPB41L2 CHCHD1 TIGAR IPO9 CEP250 PFDN5 PRPS2 FAM50A PEX3 RER1 TUBB3 MRPL23 ELP4 PPP4R3B LCMT2 ANXA3 OCIAD1 COPZ1 IKBIP GNA11 KIF5B MRPS21 THUMPD3 HEATR6 HSPA4 VBP1 PPP2R5C CERT1 ERG28 CDK1 XRCC4 FCF1 CDK9 BAZ1B PSMD2 RPS11 DHX57 UBL4A SPG7 XPO6 XPNPEP1 TMUB1 UQCC6 NSRP1 PDF PSMC5 CTH PCBP2 RPS29 CKAP5 NCAPG2 TRMT2A COMMD4 PAPSS1 NAA20 NEDD1 SRGAP2 ACAA1 NUP58 FAH ELOC NASP UBR7 SRP54 EIF2S2 ORC3 LARP7 PRMT5 ITM2B PEX11B ITGB1 TNPO1 LTN1 EIF3G MEMO1 RAB39B TUBGCP2 SSRP1 P4HB CCT7 FAM91A1 MOV10 LAMTOR5 KIF11 OSBPL3 FRA10AC1 NUP54 RDH10 KIFC1 RPL18A TNIP1 SETD3 SLC33A1 CCT4 SPTLC2 DAPP1 TYMP RFC3 SMS TMF1 ODR4 UBE3A TXN LDHA PSMD3 MTHFD1 ETV6 PSMD1 KATNA1 PAAF1 NUP155 RANGRF RPL36AL MRPL51 BUB1B DNAJA2 OLA1 GSDME UBA5 IMPDH1 RPS8 GTF2F1 NEMF UBXN4 TMCO1 RWDD4 GTF3C4 FAM111B STX18 RAB8A CSE1L SORD FTSJ1 METTL13 NAPG RANBP1 RMDN1 ANAPC10 HAUS5 TTC9C HAUS3 DBN1 MRPL2 RAN OFD1 MMS19 RPP30 GOLPH3 EIF3K GOLGA5 ASF1A DUS2 RAB3GAP1 PYCR3 CORO1C ORC5 RABGGTA GNPAT RNF181 PAXIP1 STIP1 GPKOW CHUK PGD CC2D1A
Column: mmc3.xlsx-Th0_vs_Thp_Unique_Up_at_72h-Proteins_detected_as_differentially_expressed_between_Th0_and_Thp_and_up-regulated_in_Th0_when_compared_to_Thp_at_72h_not_detected_in_24h

Paper: PMC6330361 (part 2 of 4)
